Paper: PMC13336018
Source: Rummagene, which extracts columns of genes from supplementary tables. Genes are given as human symbols even where the study used another organism, and not in the table's order.

Column: ADVS-9999-e75875-s001.docx-2-Gene; ADVS-13-e75875-s001.docx-2-Gene
Genes (28): ACACA ACADVL ATF4 ATF6 CEBPA CEBPB CEBPD CEBPG CEBPZ CPT1A CPT1B DDIT3 DGAT1 DGAT2 EIF2AK3 EIF2S1 ERN1 FASN FDFT1 HADHA HADHB HMGCR HSPA5 SCD SLC25A20 SREBF1 SREBF2 TMBIM6
